Paper: PMC12409539
Gene lists read by software from the paper's tables and supplementary files (Rummagene). Names were converted to human gene symbols, whatever the organism studied; row order is not kept.

Column: ao5c02784.nxml-1-Unnamed_2
Genes (12): CST1, CST4, IGFBP7, NEU1, AGR2, CCN1, TGOLN2, PLAUR, CPD, ITGA5, ATP1B3, CD74

Column: ao5c02784_si_002.xlsx-Table_S3-Unnamed_2
Genes (98): ENPP1, C8orf82, ITGA2, HLA-B, SPTLC2, GPX1, GPAA1, NPC2, LEMD2, FNTA, HLA-C, CD74, ATP5PF, NPC1, CLPTM1, CALB2, TAPBP, NDUFB4, ICAM1, NDC80, IGFBP7, ATP1B1, CKS2, ITGA5, HLA-DRA, NUF2, GNL3L, TPP1, PSAP, AGR2, MARCKSL1, PRDX5, NUSAP1, KNTC1, GOLM1, TM9SF2, HMGB3, HMGA2, ATP1B3, BASP1, B2M, PPT1, WFS1, ATP5F1B, ADAM9, CD59, CHCHD2, P4HA1, NUCB1, HLA-A, ATP1A1, CTSD, CST1, PTGES, DNAJB6, TM9SF3, COX17, DNAJB4, TMTC3, NDRG1, SPANXB1, F3, CTSB, AKR1C3, CD44, CRNKL1, CPD, TMEM165, CORO7, GRN, CHID1, PTPRJ, NCAPH, CANX, CST4, SLC39A7, CRIP2, GTF2A2, ALG9, CST3, LGALS3BP, ERGIC1, RAVER1, ATP5MF, ATP5ME, STT3B, HLA-DRB1, TIMP3, HMGA1, SERPINE1, NCAPG, ATP5PO, NRP1, HPCAL1, PIK3R4, EMC7, GLG1, PPP1R14B

Column: ao5c02784_si_002.xlsx-Table_S4-Unnamed_2
Genes (63): PHLDB2, UNG, SSR1, NPC1, ATP1B3, RPN2, PDIA6, ITGA5, CKS1B, CEMIP2, KNSTRN, PLAUR, NPC2, IFIT2, PTTG1IP, GM2A, CD59, GANAB, CCDC47, LAGE3, CD74, WFS1, IQGAP3, ARL6IP1, FAR1, MAGEC1, P4HA1, PIGBOS1, SPCS3, IGF2R, UGGT1, ENPP1, BASP1, CLPTM1, CPD, PPP1R14B, AGR2, NEDD4L, F3, PDIA4, CTSB, B2M, COA4, SPRY4, ENDOD1, PSAP, SPANXB1, ZYX, DSP, HLA-B, CEP55, IFIT1, SDF2, PTK7, NDRG1, IGFBP4, PRDX4, NT5E, LNPEP, CCN1, SPAG5, ACTBL2, IGFBP7
